Source: Rummagene, which extracts columns of genes from supplementary tables. Genes are given as human symbols even where the study used another organism, and not in the table's order.

Genes (31): ARID1A, BAIAP2L2, BIK, CAPN3, CD52, CD6, CHIC2, CNIH4, DDX41, HNRNPU, IFI35, IRF3, ITGB1, KCNN4, MED27, PEBP1, PTOV1, PTPRCAP, PWWP2B, RAPGEF3, RNF19A, RPS2, SFXN1, SLC27A3, SP140, TMEM175, TUBB, UBE4B, VAMP8, ZBTB16, ZNF331
Column: v1.xml-Table_1-Gene_symbol

Paper: PMC2974048
